Source: Rummagene, which extracts columns of genes from supplementary tables. Genes are given as human symbols even where the study used another organism, and not in the table's order.

Genes (256): A1CF AARS1 ACTB ACTG1 ADARB2 ADCY1 ADD3 ALDOC ANAPC2 ANK1 ANOS1 APOB APP AQP4 ARCN1 ARIH1 ARMC1 ASPM BAK1 BCAS2 BIRC2 CAD CALR CARS1 CBX3 CCNB1 CCNB2 CD82 CDC20 CDT1 CELF5 CHAC1 CHD4 CHIC2 CKAP5 CKS2 CLN8 CNBP COL4A6 CTPS1 CTSA CTSB CTSC CTSD CTSL CTSV CUL4A DAD1 DARS1 DDOST DDX18 DDX4 DLGAP1 DNAJC13 DNM1L DOCK1 DUT EEF1A1 EGR3 EGR4 EIF2S2 EIF2S3 EIF4E1B EIF5 ENPP6 EPC1 EPRS1 ERCC6L EXO1 EXOSC2 FAM120B FANCD2 FARSA FAXC FCGBP FKRP FOXC2 GAPDH GATM GFI1 GLE1 H2AJ H2AZ1 H4C1 HAAO HDLBP HIGD2A HM13 HMGB1 HPD HPGDS HSP90AA1 HSPA5 HSPA8 HSPA9 HSPD1 HSPE1 HSPG2 IARS1 JUN KDM1B KIF15 KIF21B KIF4B KLHDC3 KPNA2 KRTCAP2 KYNU LIPF LMNA LRMDA LRWD1 MAN2B1 MAP1B MAP3K3 MAT2A MCM2 MCM3 MCM4 MCM5 MCM6 MCM7 MCPH1 MDH1 METTL16 MEX3D MMP25 MRPS33 MSH6 MSN MT-ATP6 MT-CO1 MT-ND1 MT-ND3 MT-ND4 MT-ND5 MYH10 MYH7 NARS1 NASP NCAPG NDUFS8 NOL4L NUBP1 NUP210 NYNRIN OPA1 P4HB PCK1 PCK2 PCNA PDIA5 PDPK1 PDZRN4 PEX5 PGLYRP2 PGM3 PHAX PIAS2 PIM1 PIWIL1 PLA2G15 PLAC8L1 PLB1 POLA1 POLE POLR2A PPP4C PRC1 PRDX2 PRIM2 PSAP PSAPL1 PSMA6 PSMD3 PUM3 RAD50 RARS1 RBBP4 RFC2 RFC5 RPA1 RPL11 RPL14 RPL17 RPL18A RPL27A RPL3 RPL34 RPL5 RPLP0 RPS13 RPS17 RPS25 RPS29 RPS6KA5 RPS8 RRM1 RRM2 RRM2B RUNX3 SAT2 SCAND3 SEC61A2 SET SFSWAP SLBP SLC13A3 SLC15A1 SLC17A5 SLC3A2 SLC46A1 SLC7A6 SLC8A3 SNRNP70 SNRPB2 SNRPD1 SOX8 SPTBN1 SRPK2 SRSF10 SSR3 STT3A SUPT16H TARS1 TDRD12 TDRD9 TIMM17A TMED7 TMEM161B TNXB TOB2 TOP1 TRAF2 TRAF3 TRAF4 TRAF6 TRAM1 TUBA1A TUBA3D TUBB4B TYMS UBA2 UBB UFC1 UPF3A VPS72 WASHC3 WWTR1 XBP1 XIAP YBX2 YWHAB YWHAE ZAN ZBED1
Column: 41467_2024_54720_MOESM7_ESM.xlsx-OEvsEE_deg-Unnamed_3

Genes (497): AAMDC AARS1 ABCE1 ABCF1 ACADSB ACAT1 ACP2 ACTG1 ADD3 ALDOC ALKBH8 ANK1 ANKRA2 ANKRD16 ANOS1 APEX1 AQP11 ARL16 ARPC3 ASH2L ASMTL ASPM ATAD3B ATF7IP ATIC ATPAF2 ATRX AURKA B3GNT7 BAK1 BCS1L BUD23 CACTIN CALR CARHSP1 CARNMT1 CARS1 CASP3 CBFA2T2 CBFB CBX3 CCDC12 CCNB1 CCNB2 CDC20 CDC25C CDC7 CDK2AP2 CDKAL1 CDT1 CELF5 CENPS CHAC1 CHAF1A CHCHD10 CHCHD7 CHERP CKS2 CLN8 CLNS1A CLP1 CNIH1 CNPY3 COA4 COL4A6 COMMD2 COPS2 COPS5 COQ8A COX17 CPSF3 CRNKL1 CSE1L CTPS1 CTR9 CTSC CTSD CTSL CTSV DAD1 DARS1 DCDC2B DCTN1 DDX23 DDX4 DDX54 DHODH DHPS DHX38 DIS3L DLGAP1 DTWD1 DTYMK DUT DYNLL2 EEF1AKMT2 EEF1AKMT3 EGR1 EGR3 EGR4 EIF1 EIF2S1 EIF2S2 EIF2S3 EIF3I EIF3M EIF4E2 EIF4EBP3 EIF5 ELAVL2 ELMOD1 ELP1 ELP3 EMC6 ENPP4 EPRS1 ERCC6L ERLIN2 ESF1 ESPL1 EXO1 EXOSC5 EXOSC8 FABP3 FAM120B FANCD2 FARSA FBL FBP1 FCGBP FKRP FLOT1 FNTB FTSJ3 GADD45GIP1 GAR1 GATM GFI1 GIN1 GINS3 GLRX5 GNL2 GNPDA2 GOLGA4 GRIN1 GSKIP GSTCD GTF2F2 H1-8 H2AC1 H2AC20 H2AJ H2AZ1 H2BC13 HAGH HBS1L HDGFL3 HDHD3 HDLBP HELZ2 HEMK1 HMGB1 HMGCL HNRNPF HOXC12 HPGDS HSD17B10 HSP90AA1 HSPA4L HSPA5 HSPA8 HSPE1 HYOU1 IARS1 ING5 INTS2 IPO5 IQSEC1 IRX2 ISOC1 IVNS1ABP IWS1 JUN KDM1A KDM1B KHNYN KIAA0319 KIF15 KIF23 KIF4B KPNA2 KPNB1 KRTCAP2 LBR LCMT1 LIG1 LIMA1 LIPF LIPT2 LLGL1 LMNA LRMDA LYAR MACO1 MAN2C1 MAOB MAP1B MAT2A MCM2 MCM3 MCM4 MCM5 MCM6 MCM7 MED10 MED17 MED6 METTL16 METTL17 METTL21A METTL9 MFAP1 MICOS13 MND1 MOCS2 MPPED1 MRE11 MRNIP MRPL12 MRPL17 MRPL2 MRPL24 MRPL27 MRPL38 MRPL39 MRPS18C MRPS2 MRPS22 MRPS28 MRPS33 MRPS6 MSH2 MSH6 MSN MT-ATP6 MT-CO1 MT-CYB MT-ND1 MT-ND3 MT-ND4 MT-ND5 MTERF3 MTG1 MTRF1L MTX1 NAA40 NAB1 NAP1L1 NARS1 NASP NBN NCAPG NCLN NDUFB3 NDUFS7 NDUFS8 NEDD8 NFYB NHP2 NIF3L1 NIFK NIPBL NKAPL NKX6-1 NLK NME2 NOAZFP NOP10 NOP58 NSD3 NTAQ1 NTMT1 NUBPL NUDCD1 NUDCD2 NUDT8 NUP107 NUP160 NUP205 NUP210 NUP50 NUP85 OMA1 OPA1 ORC4 OSGEP OXNAD1 P4HB PAK1IP1 PANX2 PAPOLG PBDC1 PCIF1 PCK1 PCNA PDCL3 PDE12 PDIA3 PDIA5 PDPK1 PDZRN4 PELO PES1 PEX5 PGLYRP2 PHRF1 PIGG PIM1 PIWIL1 PLAC8L1 PLIN5 PLK1 PMS1 PNLDC1 PNN POGZ POLA1 POLA2 POLE POLR2I PPIA PPIH PPM1G PRC1 PRDX2 PRIM1 PRIM2 PRKG2 PRKRIP1 PRMT6 PROM1 PRPF19 PRPF38A PRPSAP1 PRSS33 PSENEN PSMB1 PSME3 PTCD1 PTPMT1 PUS7 PYROXD1 RAB5IF RAD21 RAD50 RAD51 RAE1 RANBP2 RARS1 RARS2 RASEF RBBP4 RBM18 RBM22 RCOR3 RFC3 RFC4 RNF10 RNF126 RNF170 RNF8 RPA1 RPF2 RPL27A RPL6 RPL7 RPS10 RPS5 RPS6KA5 RREB1 RRM1 RRM2 RRS1 RTF2 RTL1 RTN4IP1 RUNX1 RUNX3 SAE1 SAP18 SAP30BP SAR1A SATL1 SBDS SEC61A2 SENP7 SENP8 SF3B2 SF3B3 SFRP5 SHMT1 SLC17A5 SLC3A2 SLC47A1 SLC7A6 SMC2 SND1 SNRPA1 SNRPC SNU13 SNW1 SOX12 SOX6 SPTBN1 SRSF10 SRSF4 SRSF9 SSR3 ST13 STIP1 STK33 STRAP STT3A STX17 SUMO3 SUPT16H SURF2 SYP TARS1 TBC1D13 TCF7 TDRD12 TDRD5 TDRKH TEX261 TFB1M TFDP1 THOP1 TIMCC TIMM17A TIMM50 TMA16 TMED7 TMEM144 TMEM177 TMEM214 TMEM70 TOB2 TOMM20 TOMM40 TOPBP1 TP63 TRA2B TRAF2 TRAF3 TRAF4 TRAF6 TSLIG1 TTPAL TUBA3D TUBB4B TXN2 TYMS TYW2 U2AF1L4 U2AF2 UBA52 UBB UBE2A UBE2J1 UBE2J2 UBFD1 UGGT1 UTP18 UTP3 VAPA VBP1 VDAC2 WDHD1 WDR74 WDR82 WEE2 WRN XBP1 XIAP XPO7 YARS1 YARS2 YIPF5 YWHAB ZAN ZBED1 ZDHHC6 ZGPAT ZMYM5 ZNF341 ZNF609
Column: 41467_2024_54720_MOESM7_ESM.xlsx-OEvsEE_2_deg-Unnamed_3

Genes (206): AARS1 ABCF1 ACTB ACY1 ADK AFG3L2 ALDH2 APOB ATP5F1A ATP5F1C ATP5MC2 BAG6 BCKDHA BIRC2 BRF1 BTF3 C1QBP CALR CALU CARS1 CBR1 CCAR2 CCT3 CD82 CFL1 CLUH CNBP COTL1 COX17 COX5A CTSA CTSB CTSC CTSL CTSV CYC1 DBI DDOST DNAJC2 DNM1L DOCK1 EEF1A1 EEF1B2 EEF1G EEF2 EIF1AX EIF3A EIF3I EIF4B ENO1 EPRS1 FABP3 FAU FMNL2 GAPDH GFM1 GLUD1 GNL2 GNL3 GSPT1 HAAO HDAC2 HNRNPL HPGDS HSPA5 HSPA8 HSPA9 HSPD1 HSPE1 IARS1 IPO7 LAMA1 LETM1 MAK16 MDH1 MEX3D MIB2 MIX23 MRPL3 MRPS2 MRPS5 MT-ATP6 MT-CYB NDUFA13 NDUFB3 NIF3L1 NME1 NOB1 NOP56 PA2G4 PABPC1 PCK2 PDIA5 PES1 PGLYRP2 PHB1 PHB2 PIWIL1 PLAC8 PLBD2 PLIN5 POLR2A PPIA PSAP RACK1 RAN RPL10 RPL10A RPL11 RPL12 RPL13 RPL13A RPL14 RPL15 RPL17 RPL18 RPL18A RPL19 RPL21 RPL22 RPL23 RPL23A RPL24 RPL26 RPL27 RPL27A RPL28 RPL3 RPL31 RPL32 RPL34 RPL35A RPL36 RPL36A RPL37 RPL37A RPL4 RPL5 RPL6 RPL7 RPL7A RPL8 RPL9 RPLP0 RPLP1 RPLP2 RPS10 RPS11 RPS12 RPS13 RPS14 RPS15 RPS15A RPS16 RPS17 RPS19 RPS2 RPS20 RPS23 RPS24 RPS25 RPS26 RPS27A RPS27L RPS29 RPS3 RPS3A RPS4Y1 RPS5 RPS6 RPS7 RPS8 RPS9 RPSA RRS1 SDHB SDHD SEC61B SERBP1 SET SF3A1 SLC17A5 SLC25A6 SLC7A6 SOD1 SOD2 SSR1 ST13 TNXB TPI1 TPT1 TRAF2 TRAF3 TRAF6 TSPAN7 TUBA1A TUBB4B TUFM UBA52 UBB UQCRC1 UQCRFS1 UQCRH YBX2 YBX3 YWHAE
Column: 41467_2024_54720_MOESM7_ESM.xlsx-DEvs_EE_deg-Unnamed_3

Genes (153): AARS1 ACP2 ACSL4 ACTB AFG3L2 APOB ATP5MC2 BIRC2 BRF1 CALR CALU CARS1 CASZ1 CBR1 CCT3 CCT6A CDC25C CELF5 CHD1 CHORDC1 CNBP CRNKL1 CTSL CTSV CYLD CYRIB DARS1 DDOST DNAJB4 DNAJC7 DNM1L DYNC1H1 EEF1A1 EEF1G EEF2 EGR4 EIF1AX EPRS1 FBP1 FKBP4 GAPDH GATA4 GBF1 GLUD1 GNL2 GNL3 GOLGA3 GSK3B H2AC1 H2AJ H4C1 HPGDS HSP90AA1 HSPA4L HSPA5 HSPA8 HSPD1 IARS1 JUN KDM5B LAPTM4B LARS1 MDH1 MIB2 MRPS5 MSH6 MT-ATP6 MT-CYB MT-ND3 MT-ND4 NDUFA9 NIPBL NKX6-1 NUP210 PCK2 PDIA5 PDIA6 PLAC8 PRDX4 PRKDC PTGES2 RACK1 RBL2 RBM25 RPL10A RPL12 RPL13 RPL13A RPL14 RPL17 RPL18 RPL18A RPL26 RPL27 RPL27A RPL3 RPL32 RPL34 RPL5 RPL6 RPL7A RPL8 RPL9 RPLP0 RPLP1 RPLP2 RPN1 RPS10 RPS11 RPS12 RPS14 RPS15 RPS15A RPS16 RPS17 RPS2 RPS23 RPS24 RPS3 RPS4Y1 RPS5 RPS7 RPS8 RPS9 RPSA RTF1 RUNX1 SCAPER SDHA SDHB SEC61B SIN3A SLC17A5 SLC25A6 SLC4A8 SLC7A6 SNW1 SPTBN1 ST13 STIP1 TARS1 THOP1 TLN1 TUBA1A TUFM UBA52 UQCRFS1 XBP1 YBX3 ZAN ZBED1 ZNF341 ZNF609
Column: 41467_2024_54720_MOESM7_ESM.xlsx-DEvs_EE_2_deg-Unnamed_3

Genes (228): ACTG1 ACY1 ADARB2 ANKRD30BL APOB ARF1 ARMC1 ASPM BAG3 BCS1L CACYBP CAD CALR CBX3 CCNB1 CCNB2 CCT2 CCT3 CDC20 CDC25C CDT1 CELF5 CHAF1A CKAP5 CKS2 CNBP COPB1 COTL1 CREB3L1 CTPS1 CTSL CTSV DAD1 DCTD DCTN1 DDB1 DDX18 DDX21 DDX4 DDX55 DIS3L2 DKC1 DLGAP1 DNAJB4 DNAJC1 DNM1L DUT EEF1G EGR3 EGR4 EIF3J EIF4A1 EIF5A ERCC6L EXO1 EXOSC3 FAM120B FAXC FKRP FSCN1 GATA3 GATM GFI1 GIN1 GINS3 GLRX3 GPX4 H1-8 H2AJ H2AZ1 H2BC13 H2BC18 H3C15 H4C1 HAT1 HDLBP HM13 HMGB1 HPGDS HSP90AA1 HSPA4L HSPA5 HSPA8 HSPA9 HSPD1 HSPE1 JUN KIF15 KIF20A KIF4B KPNA2 KPNB1 KRI1 KRTCAP2 LHFPL7 LLGL1 LMNA LRWD1 LYAR MAK16 MAP2K6 MCAT MCM2 MCM3 MCM4 MCM5 MCM6 MCM7 MFN1 MGME1 MIB2 MND1 MRNIP MRPS33 MRPS7 MSN MT-CO1 MT-ND1 NASP NBN NDUFB8 NUP133 NUP210 OPA1 P4HB PA2G4 PARP1 PARP2 PCNA PDIA5 PGM3 PIWIL1 PKN2 PLK1 POLA1 POLD1 POLE POLR2A PPIA PPP1R3C PRC1 PRDX2 PRIM1 PRIM2 PTPMT1 QNG1 RAD21 RAD50 RAD51 RANGAP1 RBBP4 RCN2 RFC2 RFC5 RNF170 RNF8 RPA1 RPL11 RPL13 RPL23A RPL27A RPL28 RPL7A RPS13 RPS4Y1 RRM1 RRM2 RRM2B RTL1 SAP18 SAR1A SCAP SEC61A2 SEC61B SET SF3B2 SLBP SLC25A19 SMC2 SMC3 SMC4 SND1 SNRPA SOX8 SPOUT1 SPTBN1 SRSF10 SSR2 SSR3 SSRP1 STIP1 SUPT16H SYNE1 TASOR TCP1 TDRD1 TDRD12 TDRD6 TDRD7 TDRD9 TMED7 TOB2 TOPBP1 TP63 TRA2B TRAF2 TRAF3 TRAF4 TRAM1 TUBA3D TUBB4B TUFM TYMS UBA2 UBB UFL1 WASHC3 WDR82 XBP1 XIAP YBX2 YBX3 YIF1B YWHAB YWHAE ZAN ZBED1 ZMYM5
Column: 41467_2024_54720_MOESM7_ESM.xlsx-ODvsEE_deg-Unnamed_3

Genes (257): ACSL4 ACTB ACTG1 ADARB2 AHSA1 AIP ANKRD30BL ARF3 ARF5 ASMTL ASPM ATIC ATP5MC2 AURKA BAG3 CACYBP CAD CALR CBFA2T2 CBFB CBX3 CCNB1 CCNB2 CCT3 CDC20 CDC25C CDK1 CDK12 CDK2AP2 CDT1 CELF5 CHAF1A CHD1 CHORDC1 CHTF18 CIAPIN1 CKS2 CLK2 COPB1 COPS5 CREB3L1 CRNKL1 CSNK2B CSTF2 CTPS1 DAD1 DCTD DCTN1 DDB1 DDX39B DDX4 DEUP1 DKC1 DLGAP1 DNAJB2 DNAJB4 DNAJC1 DNAJC7 DNM1L DUT EGR3 EGR4 EIF4E1B ERCC6L ESF1 ESPL1 EXO1 FAM120B FAM32A FANCD2 FBP1 FKBP4 FKRP FLOT1 FOXF1 GAR1 GATM GFI1 GINS3 GLRX GLRX3 GPATCH4 GSK3B H1-8 H2AC1 H2AJ H2AZ1 H2BC13 H3C15 H4C1 HDLBP HMGB1 HPGDS HSD17B10 HSP90AA1 HSPA4L HSPA5 HSPA8 HSPE1 JUN KIAA0319 KIF15 KIF20A KIF23 KIF4B KPNA2 KRI1 KRTCAP2 L2HGDH LAPTM4B LHFPL7 LIMA1 LLGL1 LMNA LSM14B LYAR MAP2K6 MCM2 MCM3 MCM4 MCM5 MCM6 MCM7 MDH2 MGME1 MND1 MRNIP MRPL12 MRPL17 MRPL2 MRPL3 MRPS33 MSN MT-CO1 MT-ND5 MYH7 NAP1L1 NASP NAV2 NBN NDUFB3 NDUFB8 NDUFS4 NELFCD NKX6-1 NME2 NOP56 NUCB1 NUDC NUP133 NUP160 NUP210 NUTF2 OPA1 ORC3 ORC4 P4HB PCNA PDCD6 PIWIL1 PLK1 PMPCB PMS1 POLA1 POLH POLR2H PPP1R3C PRC1 PRDX2 PRIM1 PRIM2 PRMT1 PRPSAP1 PTGES2 PTPMT1 QNG1 RAB5IF RAD21 RAD50 RAD51 RASEF RBFOX3 RBL2 RBM12 RCN2 RDH13 RNF170 RNF7 RNF8 RPAP3 RPLP2 RPN1 RPS5 RRM1 RRM2 RUNX1 RUVBL1 SAR1A SEC61A2 SEC61B SELENOS SHMT1 SLBP SMARCE1 SMC2 SMC4 SND1 SNRPC SNW1 SOX8 SPTBN1 SRP72 SRRT SRSF10 SSR2 SSR3 SSRP1 STIP1 STT3A SUPT16H TAGLN3 TARS1 TDRD1 TDRD12 TDRD6 TDRD9 TDRKH TMED7 TMEM33 TOB2 TOMM70 TOPBP1 TP63 TRAF2 TRAF4 TRAM1 TTPAL TUBA3D TYMS UBB UBE2A UBFD1 UGGT1 UQCC1 VDAC2 XBP1 XIAP YBX2 YIF1B YWHAB YY1 ZAN ZBED1 ZFAND5 ZMYM5 ZNF341 ZNF609
Column: 41467_2024_54720_MOESM7_ESM.xlsx-ODvsEE_2_deg-Unnamed_3

Genes (185): AARS1 ACSL4 ACTB ACTG1 ACTR8 ADARB2 ANKRD30BL AP2S1 ARF3 ARF5 ATP5F1D ATP5MC2 BAG3 BUD31 CACYBP CALR CARS1 CDK2AP2 CEP164 CETN2 CHAC1 CIAPIN1 CNBP CNOT4 COL4A6 COPS5 COX17 CSNK1A1 CSNK2B CTSV CYLD DAD1 DARS1 DCDC2B DLL4 DNAJA1 DNAJB2 DNAJB4 DNAJC30 DNM1L EGR4 EIF2S2 EIF2S3 EIF4E1B EIF5 EPRS1 ETFB FAM32A FBP1 FCGBP FKBP4 FOXF1 FOXP4 GAR1 GATAD2A GIN1 GLRX GLTP H1-8 H2AC21 H2BC18 H3C15 H4C1 HADHA HADHB HMGB1 HNRNPA2B1 HPD HPGDS HSP90AA1 HSPA4L HSPA5 HSPA8 HSPD1 IARS1 JUN KDM5B KRTCAP2 LIMA1 LOC102724594 LYAR MAP1B MAT2A MFN2 MIF MRPL12 MRPL17 MRPL2 MRPL24 MRPL46 MRPS33 MT-ATP6 MT-CO1 MT-ND1 MT-ND3 MT-ND4 MT-ND5 MUC5AC MYH7 MYH9 NARS1 NDUFA6 NDUFAB1 NDUFB3 NDUFB8 NDUFS8 NSUN4 NUDC PCDH1 PDCD6 PDZRN4 PHF5A PIM1 PIWIL1 POLR2B PPM1A PRPF40A PRSS12 PSMC3 PSMC4 PSMD1 PSMD14 PTPMT1 RAB11A RAB5IF RAPGEF2 RARS1 RCN2 RDH13 RNF10 RNF170 RNF7 RPL7 RPN1 RPS29 RTL1 RUNX3 RUVBL1 SAP18 SDAD1 SEPHS1 SF3A3 SF3B2 SF3B4 SLC17A5 SLC25A24 SLC3A2 SLC7A6 SLC8A3 SNRNP70 SPTBN1 STIP1 SYP TARS1 TCF15 TCF7 TDRD9 TDRKH TIMCC TMEM33 TOP1 TP53RK TRAF2 TRAF3 TRAF6 TTPAL TUBA3D TUBB4B TUFM UBA52 UBB UBE2A UQCC1 UQCRH VDAC2 XBP1 XIAP YBX2 YBX3 YIF1B YWHAZ ZBED1 ZFAND5 ZNF341 ZNF577
Column: 41467_2024_54720_MOESM7_ESM.xlsx-opa1_drp1_opa1_deg-Unnamed_3

Genes (42): ACTG1 ADARB2 CDK2AP2 COPS5 COX17 DCDC2B EGR4 FBP1 GAR1 HPD HSP90AA1 HSPA8 KRTCAP2 LIMA1 MRPL12 MRPL17 MRPL2 MRPL24 MRPS33 MT-ATP6 MT-CO1 MT-ND1 MT-ND3 MT-ND4 MT-ND5 NDUFB3 NDUFS8 PIM1 PTPMT1 RAB5IF RPL7 SLC8A3 TDRD9 TDRKH TIMCC TTPAL TUBA3D UBA52 UBB UBE2A VDAC2 ZNF341
Column: 41467_2024_54720_MOESM7_ESM.xlsx-OEvsEE_down_vsODvsOE_up-Unnamed_1

Genes (37): AARS1 ACTB ACTG1 CALR CARS1 CHAC1 COL4A6 DARS1 EIF2S2 EIF2S3 EIF5 EPRS1 FCGBP GIN1 HSPA5 IARS1 MAP1B MAT2A MYH7 NARS1 PDZRN4 RARS1 RPS29 RTL1 RUNX3 SLC17A5 SLC3A2 SLC7A6 SNRNP70 SPTBN1 TARS1 TCF7 TRAF3 TRAF6 TUBB4B XBP1 XIAP
Column: 41467_2024_54720_MOESM7_ESM.xlsx-OEvsEE_up_vsODvsOE_down-Unnamed_1

Genes (39): AARS1 AQP1 BIRC3 DNM1L EPRS1 FCGBP GIN1 GRN GTPBP2 IARS1 LAP3 MIB1 MIB2 MT-ATP6 MT-CO1 MT-ND1 MT-ND3 MT-ND4 MT-ND5 MYH7 NDRG1 NYNRIN PGLYRP2 PSAP PTPRC PTPRJ RARS1 RBMS1 RTL1 SLC17A5 SLC1A2 SLC3A2 SLC7A6 SPTBN1 TARS1 TTN ZAN ZBED5 ZNFX1
Column: 41467_2024_54720_MOESM8_ESM.xlsx-1dpamix_OE_vs_EE_deg-Unnamed_3

Genes (69): AEN ANK3 ASXL2 ATF6B ATP6V1G2 BIRC3 CACNA1S CACNA2D3 CALR CDV3 CHAT CHCHD10 CLTC COL24A1 COL4A6 DHX58 DMD DNM1L DYNLL2 ECPAS EIF4G3 ERCC6 GIGYF1 GLIPR1L1 H1-8 HK2 HMCN1 IARS1 IK IMPDH2 KCP LGR4 MFN2 MRC1 MSI1 MTCL3 MYH7 NDRG1 NDST2 NEK4 NELFCD NRBP2 PGBD1 PGBD4 PGLYRP2 PLA2G3 POGK POLR2A PRSS12 PTPRD RAB10 RYR2 SCAND3 SPTBN1 SVIL SYTL5 TDO2 TIGD1 TNNI2 TPM1 TRAF3 TTN UTP18 ZAN ZC3H10 ZMYM1 ZMYM6 ZNF333 ZNFX1
Column: 41467_2024_54720_MOESM8_ESM.xlsx-1dpamix_DE_vs_EE_deg-Unnamed_3

Genes (88): A1CF AADAT ABCB1 ACSL5 ACTG1 ADAMTS20 ADAMTSL1 AFDN ALDH1L2 ALDH2 ANK1 ANK3 ANKRD28 BCL3 BHMT BIRC3 CACNA1C CACNA1S CLCA4 CLN5 CNBP COL24A1 COL4A6 COLEC10 CROCC CYLD DCC DLL4 DNAH17 DNAH3 DNAH6 DNAJC13 DNM1L DOCK1 DYNC1H1 FBN2 FCGBP FGFRL1 GIN1 GLIPR1L1 HELZ2 ILK ITPR1 KDSR KIAA1586 KTN1 LAMA1 MAP3K5 MFN1 MFN2 MIB1 MRC1 MT-CO1 MYO15A MYOF NEK4 NYNRIN P2RX5 PGBD1 PI16 PIKFYVE PLXNB2 POGK PSAP PTPRC PTPRD PTPRJ PXDN RTL1 SPTBN1 STK24 STK25 SYNE1 TIGD1 TPCN2 TPP2 TRAF2 TRAF3 TRPA1 TRPM2 TRPM3 TRPM8 TTPAL TUBA1A ULK1 USP46 ZAN ZNFX1
Column: 41467_2024_54720_MOESM8_ESM.xlsx-1dpamix_OD_vs_EE_deg-Unnamed_3

Genes (32): AADAT AARS1 ADAMTS20 ANK1 COLEC10 CYLD DOCK1 FCGBP GTPBP2 HSP90AA1 IARS1 KTN1 MFN2 MIB1 MT-ATP6 MT-CO1 MT-ND1 MT-ND3 MT-ND4 PHRF1 PI16 RARS1 SH3GLB1 SLC17A5 SLC7A6 STK24 TNXB TRAF3 UBA52 ULK1 WSB1 ZNFX1
Column: 41467_2024_54720_MOESM8_ESM.xlsx-1dpamix_OD_vs_OE-Unnamed_3

Genes (5): MT-ATP6 MT-CO1 MT-ND1 MT-ND3 MT-ND4
Column: 41467_2024_54720_MOESM8_ESM.xlsx-1dpamix_OEvsEE_downvs_ODvsOE_up-Unnamed_1

Genes (8): AARS1 FCGBP GTPBP2 IARS1 RARS1 SLC17A5 SLC7A6 ZNFX1
Column: 41467_2024_54720_MOESM8_ESM.xlsx-1dpamix_OEvsEE_upvs_ODvsOE_down-Unnamed_1

Genes (6): GABRB2 LMNA MRC2 RARS1 TRAF6 TUT7
Column: 41467_2024_54720_MOESM9_ESM.xlsx-opa1_up_specific_in_1dpa-Unnamed_1

Genes (39): BANF1 BRK1 CALML5 CKS2 COL4A6 COX19 DMRT2 DSCC1 EIF1 FKBP1B H2AZ1 H3-5 H3C15 H4C1 HSPE1 ID4 MAP4K4 MEIG1 MRPL2 MT-ND1 PPP3R1 QRICH2 RAB1A RFK RPLP2 RPS25 SEC61B SF3B5 SMIM30 SNRPD1 SNRPD2 SNRPF SUMO3 TRAF6 TRIAP1 UQCR10 UQCRH UQCRQ YBX3
Column: 41467_2024_54720_MOESM9_ESM.xlsx-opa1_down_specific_in_1dpa-Unnamed_1

Genes (401): AADAT AARS2 ACADSB ACAT1 ACLY ACO2 AHCYL1 AIFM1 AIFM2 AIFM3 ALDH1L2 ALDH2 ARL2 ARMC10 ATAD3A ATAD3B ATP5F1A ATP5F1B ATP5F1C ATP5F1D ATP5F1E ATP5MC1 ATP5MC3 ATP5ME ATP5MF ATP5MG ATP5MJ ATP5MK ATP5PB ATP5PD ATP5PF ATP5PO ATPAF1 ATPAF2 ATPSCKMT AURKAIP1 BAK1 BAX BBC3 BCKDHA BCL2A1 BCL2L1 BCL2L10 BCL2L11 BCL2L13 BCL2L2 BCS1L BID BIK BNIP3 BNIP3L C1QBP CARS2 CEP89 CHCHD1 CHCHD10 CHCHD2 CMC1 CMC2 COA1 COA3 COA4 COA5 COA6 COA7 COA8 COQ8A COX10 COX11 COX14 COX15 COX16 COX18 COX19 COX20 COX4I1 COX4I2 COX5A COX5B COX6A1 COX6A2 COX6B1 COX6B2 COX6C COX7A1 COX7A2 COX7A2L COX7B COX7B2 COX7C COX8A COX8C COXFA4 CYC1 CYCS D2HGDH DAP3 DDX28 DHODH DHX30 DIABLO DLD DLST DMAC1 DMAC2 DMAC2L DNAJC11 DUT ECSIT ENDOG FAHD1 FASN FASTKD2 FH FIS1 FKBP8 FMC1 FOXRED1 FUNDC1 FUNDC2 GADD45GIP1 GATM GFM2 GLRX5 GLUD1 GNG12 GRSF1 GTPBP10 HADH HAGH HARS2 HIGD1A HIGD2A HMGCL HSPA9 HSPD1 HSPE1 HTRA2 IDH2 IDH3A IDH3B IDH3G IFI27 KARS1 KGD4 L2HGDH LARS2 LETM1 LIPT2 LYRM2 LYRM7 MALSU1 MARCHF5 MARS2 MCAT ME2 METTL17 MFF MFN1 MFN2 MGME1 MIEF1 MIEF2 MIGA1 MIGA2 MPC1 MPC1L MRM2 MRM3 MRPL1 MRPL10 MRPL11 MRPL12 MRPL13 MRPL14 MRPL15 MRPL16 MRPL17 MRPL18 MRPL19 MRPL2 MRPL20 MRPL21 MRPL22 MRPL23 MRPL24 MRPL28 MRPL30 MRPL32 MRPL33 MRPL34 MRPL35 MRPL36 MRPL37 MRPL38 MRPL39 MRPL4 MRPL40 MRPL41 MRPL42 MRPL43 MRPL44 MRPL45 MRPL46 MRPL47 MRPL48 MRPL49 MRPL50 MRPL51 MRPL52 MRPL53 MRPL54 MRPL55 MRPL57 MRPL58 MRPL9 MRPS10 MRPS11 MRPS12 MRPS14 MRPS15 MRPS17 MRPS18A MRPS18B MRPS18C MRPS2 MRPS21 MRPS22 MRPS23 MRPS24 MRPS25 MRPS26 MRPS27 MRPS28 MRPS30 MRPS31 MRPS33 MRPS34 MRPS35 MRPS5 MRPS6 MRPS7 MRPS9 MRRF MTERF4 MTFP1 MTFR1 MTFR2 MTG1 MTG2 MTIF2 MTIF3 MTRF1 MTRF1L MTRFR MTX1 MTX2 MTX3 MUL1 NARS2 NBR1 NDUFA1 NDUFA10 NDUFA11 NDUFA12 NDUFA13 NDUFA2 NDUFA3 NDUFA5 NDUFA6 NDUFA7 NDUFA8 NDUFAB1 NDUFAF1 NDUFAF2 NDUFAF3 NDUFAF4 NDUFAF5 NDUFAF6 NDUFAF7 NDUFAF8 NDUFB1 NDUFB10 NDUFB11 NDUFB2 NDUFB3 NDUFB4 NDUFB5 NDUFB6 NDUFB7 NDUFB8 NDUFB9 NDUFC1 NDUFC2 NDUFS3 NDUFS4 NDUFS5 NDUFS6 NDUFS8 NDUFV1 NDUFV3 NGRN NIPSNAP1 NIPSNAP2 NOA1 NSUN4 OGDH OGDHL OMA1 OPA1 PARK7 PARL PARS2 PC PET100 PET117 PGAM5 PIGBOS1 PINK1 PLD6 PMAIP1 PRKN PTCD1 PTCD3 PTPMT1 QRSL1 RAB24 RAB5IF RARS2 RBFA RMDN3 RTL10 RTN4IP1 SAMM50 SARS2 SCO2 SDHAF1 SDHAF2 SDHAF3 SDHAF4 SDHB SDHC SDHD SEPTIN4 SFXN5 SLC25A1 SLC25A11 SLC25A19 SLC25A46 SMIM20 SNAP29 SOD1 SOD2 SPHK2 SPIRE1 SQOR STX17 STYXL1 SUCLG1 SUCLG2 SURF1 SYNJ2BP TACO1 TARS2 TFB1M TIMM17A TIMM21 TIMM50 TIMM9 TIMMDC1 TMEM126A TMEM126B TMEM177 TMEM186 TMEM70 TOMM40 TOMM7 TRMT61B TSFM TTC19 TXN2 UCP2 UQCC1 UQCC2 UQCC3 UQCR10 UQCR11 UQCRB UQCRC1 UQCRC2 UQCRFS1 UQCRH UQCRQ USP30 VARS2 VDAC1 VDAC2 VPS13D WARS2 YARS2 YBEY
Column: 41467_2024_54720_MOESM10_ESM.xlsx-mito_protein_genes_by_genomes-Unnamed_1

Genes (79): ACTG1 ADARB2 BANF1 BRK1 CALML5 CDK2AP2 CKS2 COL4A6 COPS5 COX17 COX19 DCDC2B DMRT2 DSCC1 EGR4 EIF1 FBP1 FKBP1B GAR1 H2AZ1 H3-5 H3C15 H4C1 HPD HSP90AA1 HSPA8 HSPE1 ID4 KRTCAP2 LIMA1 MAP4K4 MEIG1 MRPL12 MRPL17 MRPL2 MRPL24 MRPS33 MT-ATP6 MT-ND1 MT-ND2 MT-ND3 MT-ND4 MT-ND5 NDUFB3 NDUFS8 PIM1 PPP3R1 PTPMT1 QRICH2 RAB1A RAB5IF RFK RPL7 RPLP2 RPS25 SEC61B SF3B5 SLC8A3 SMIM30 SNRPD1 SNRPD2 SNRPF SUMO3 TDRD9 TDRKH TIMCC TRAF6 TRIAP1 TTPAL TUBA3D UBA52 UBB UBE2A UQCR10 UQCRH UQCRQ VDAC2 YBX3 ZNF341
Column: 41467_2024_54720_MOESM10_ESM.xlsx-totaldownopa1RNAiDEGs-Unnamed_1

Genes (6): MT-ATP6 MT-ND1 MT-ND2 MT-ND3 MT-ND4 MT-ND5
Column: 41467_2024_54720_MOESM10_ESM.xlsx-opa1downmitogene_by_mito_genome-Unnamed_1

Genes (16): COX17 COX19 HSPE1 MRPL12 MRPL17 MRPL2 MRPL24 MRPS33 NDUFB3 NDUFS8 PTPMT1 RAB5IF UQCR10 UQCRH UQCRQ VDAC2
Column: 41467_2024_54720_MOESM10_ESM.xlsx-opa1downmitogenebynucleargenome-Unnamed_1

Genes (43): AARS1 ACTB ACTG1 CALR CARS1 CHAC1 COL4A6 DARS1 EIF2S2 EIF2S3 EIF5 EPRS1 FCGBP GABRB2 GIN1 GTPBP2 HSPA5 IARS1 LMNA MAP1B MAT2A MRC2 MYH7 NARS1 PDZRN4 RARS1 RPS29 RTL1 RUNX3 SLC17A5 SLC3A2 SLC7A6 SNRNP70 SPTBN1 TARS1 TCF7 TRAF3 TRAF6 TUBB4B TUT7 XBP1 XIAP ZNFX1
Column: 41467_2024_54720_MOESM10_ESM.xlsx-opa1totalupDEGby_nuclear_genome-Unnamed_1

Genes (59): AARS1 AKAP14 ASNS ASTL CALML3 CAPNS2 CARS1 CEP20 CHAC1 COL7A1 CYP2J2 DRGX EGR4 EIF2S1 GABRB3 GAPDH HADH HSPE1 IARS1 KLF13 KLK13 KYNU L3HYPDH LRRC58 MEAF6 METTL27 MPV17L2 MT-CO1 NARS1 NPC2 NPSR1 PHGDH PLA2G3 PLS3 POGLUT2 PSAT1 REC114 RUNX3 SAT2 SEC61B SLC17A5 SLC49A3 SLC60A2 SLC6A6 SLC7A6 SMIM30 SMIM7 SMPDL3B SPRED1 TIMM9 TLCD1 TMEM107 TMEM216 TMEM230 TRAF3 TUBA1A TUBB2B TUBB3 WFIKKN2
Column: 41467_2024_54720_MOESM10_ESM.xlsx-bulk_RNAseq_data_summary-Unnamed_1

Genes (6): HADH HSPE1 MPV17L2 MT-CO1 PHGDH TIMM9
Column: 41467_2024_54720_MOESM10_ESM.xlsx-bulk_RNAseq_data_summary-Unnamed_3

Genes (90): ABCF3 ACTBL2 ACTG1 AHNAK ANK3 ANKRD30BL ATP8A1 CBX3 CCDC175 CCDC60 CDKAL1 CEP162 CLIP2 CNBP CNGA3 CNTRL COG4 DAPK1 DCAF6 DCDC2 DCLK3 DDX17 DDX5 DISP1 DLGAP1 DNAH10 DST DSTYK DTHD1 EIF4G3 ERC1 FHAD1 FHOD3 GABPB1 GTF2IRD2 GTF2IRD2B H1-8 HVCN1 KIAA1586 KIAA2012 KIF27 LAMA2 LMNA LMNB1 LRRCC1 MFN2 MRC2 MTCL3 MYH10 MYH9 NYNRIN OPA1 PDIA5 PGBD1 PGBD2 PGBD3 PGBD4 PKD2 POTEF PRKD2 PTPN11 REXO4 RFX5 RPSA RTL1 SCAND3 SETD2 SLC2A13 SMC1A SMYD1 SPTBN1 SRRM2 SYNE1 TFPI TIGD1 TIGD2 TIGD6 TMPRSS3 TPR TRAF3 TTLL4 TUBA8 VIT XIAP XRRA1 ZBED5 ZMYM1 ZMYM5 ZMYM6 ZNF608
Column: 41467_2024_54720_MOESM10_ESM.xlsx-bulk_RNAseq_data_summary-Unnamed_5

Genes (7): CALM3 CDK1 PSMG2 PTF1A TENT4A TIGD6 ZBED5
Column: 41467_2024_54720_MOESM10_ESM.xlsx-bulk_RNAseq_data_summary-Unnamed_9

Genes (43): BANF1 BRK1 CALML5 CKS2 COL4A6 COX19 DMRT2 DSCC1 EIF1 FKBP1B H2AZ1 H3-5 H3C15 H4C1 HSPE1 ID4 MAP4K4 MEIG1 MIOX MRPL2 MT-ND1 MT-ND3 OPA1 PGD PPP3R1 QRICH2 RAB1A RFK RPLP2 RPS25 SEC61B SF3B5 SMIM30 SNRPD1 SNRPD2 SNRPF SUMO3 TRAF6 TRIAP1 UQCR10 UQCRH UQCRQ YBX3
Column: 41467_2024_54720_MOESM10_ESM.xlsx-bulk_RNAseq_data_summary-Unnamed_13

Genes (5): CALM3 CDK1 TIGD6 UQCRQ ZBED5
Column: 41467_2024_54720_MOESM10_ESM.xlsx-bulk_RNAseq_data_summary-Unnamed_15

Genes (8): CALM3 CDK1 PSMG2 PTF1A TENT4A TIGD6 TMEM147 ZBED5
Column: 41467_2024_54720_MOESM10_ESM.xlsx-bulk_RNAseq_data_summary-Unnamed_17; 41467_2024_54720_MOESM10_ESM.xlsx-bulk_RNAseq_data_summary-Unnamed_21

Genes (9): GNG12 HADH HSPE1 MT-ATP6 MT-CO1 MT-CYB MT-ND3 SPINT3 TIMM9
Column: 41467_2024_54720_MOESM10_ESM.xlsx-bulk_RNAseq_data_summary-Unnamed_19

Genes (25): ADGRL4 ATP1B1 COLEC11 CPA2 CRISP1 CYP2B6 CYP2J2 EIF2S1 ETV4 IARS1 KLF13 KLF4 KLK13 LIPA MRC1 NANOS1 NPC2 PI16 PSAP RUNX3 SFTPD TFPI TUBA1A WFDC8 WFIKKN2
Column: 41467_2024_54720_MOESM10_ESM.xlsx-bulk_RNAseq_data_summary-Unnamed_25

Genes (45): ANKRD44 ATP2A2 CAPN9 CFP CLN8 CNBD2 CNGB1 COL6A6 CYP2J2 DCLK3 DCX DNAH17 DNM1L DTHD1 DYNLL2 DYNLT2B EFCAB6 EGR1 GLIPR2 H4C1 KRI1 LAMA2 MFHAS1 MFN2 MIOX MT-ND3 MUC5AC PANK4 PGD PKD2 PLA2G15 PLAC8 PLSCR1 PTPRJ SLC24A5 SLC32A1 SLC43A3 SLC47A2 SLC9A3 TMEM144 TRAF6 TRPM1 TTPA VIT ZC2HC1A
Column: 41467_2024_54720_MOESM10_ESM.xlsx-bulk_RNAseq_data_summary-Unnamed_29

Genes (19): AARS1 BIRC3 EPRS1 FCGBP GIN1 GTPBP2 IARS1 MYH7 NYNRIN RARS1 RTL1 SLC17A5 SLC3A2 SLC7A6 TARS1 TTN ZAN ZBED5 ZNFX1
Column: 41467_2024_54720_MOESM10_ESM.xlsx-1dpamixsnRNAseq_summary-Unnamed_1

Genes (20): AQP1 DNM1L GRN LAP3 MIB1 MIB2 MT-ATP6 MT-CO1 MT-ND1 MT-ND3 MT-ND4 MT-ND5 NDRG1 PGLYRP2 PSAP PTPRC PTPRJ RBMS1 SLC1A2 SPTBN1
Column: 41467_2024_54720_MOESM10_ESM.xlsx-1dpamixsnRNAseq_summary-Unnamed_5

Genes (6): MT-ATP6 MT-CO1 MT-ND1 MT-ND3 MT-ND4 MT-ND5
Column: 41467_2024_54720_MOESM10_ESM.xlsx-1dpamixsnRNAseq_summary-Unnamed_7

Genes (58): AEN ANK3 ASXL2 ATF6B ATP6V1G2 BIRC3 CACNA2D3 CALR CDV3 CHAT CHCHD10 CLTC COL24A1 COL4A6 DHX58 DMD DNM1L DYNLL2 ECPAS EIF4G3 ERCC6 GIGYF1 GLIPR1L1 H1-8 HK2 HMCN1 IARS1 IK KCP LGR4 MSI1 MTCL3 MYH7 NDST2 NELFCD NRBP2 PGBD1 PGBD4 PLA2G3 POGK POLR2A PRSS12 RAB10 RYR2 SCAND3 SPTBN1 SVIL TIGD1 TNNI2 TPM1 TTN UTP18 ZAN ZC3H10 ZMYM1 ZMYM6 ZNF333 ZNFX1
Column: 41467_2024_54720_MOESM10_ESM.xlsx-1dpamixsnRNAseq_summary-Unnamed_9

Genes (11): CACNA1S IMPDH2 MFN2 MRC1 NDRG1 NEK4 PGLYRP2 PTPRD SYTL5 TDO2 TRAF3
Column: 41467_2024_54720_MOESM10_ESM.xlsx-1dpamixsnRNAseq_summary-Unnamed_13

Genes (13): AADAT ADAMTS20 FCGBP MT-ATP6 MT-CO1 MT-ND1 MT-ND3 MT-ND4 PHRF1 SH3GLB1 TRAF3 UBA52 WSB1
Column: 41467_2024_54720_MOESM10_ESM.xlsx-1dpamixsnRNAseq_summary-Unnamed_17

Genes (7): AADAT ALDH2 MT-ATP6 MT-CO1 MT-ND1 MT-ND3 MT-ND4
Column: 41467_2024_54720_MOESM10_ESM.xlsx-1dpamixsnRNAseq_summary-Unnamed_19

Genes (21): AARS1 ANK1 COLEC10 CYLD DOCK1 FCGBP GTPBP2 HSP90AA1 IARS1 KTN1 MFN2 MIB1 PI16 RARS1 SLC17A5 SLC7A6 STK24 TNXB TRAF3 ULK1 ZNFX1
Column: 41467_2024_54720_MOESM10_ESM.xlsx-1dpamixsnRNAseq_summary-Unnamed_21

Paper: PMC11645412 (part 1 of 2)
